Paper: PMC10834026
Gene lists read by software from the paper's tables and supplementary files (Rummagene). Names were converted to human gene symbols, whatever the organism studied; row order is not kept.

Column: elife-90499-supp1.docx-0-Gene
Genes (94): ACVR2B AGRP ALDH1A2 ANO3 AP1S3 APOA1 ARMC7 ASCC3 ASTL ATP2B1 CA2 CDH11 CDH2 CDX4 CENPF CER1 CFC1 CHRD CLDN1 CLDN3 COL1A2 CTTNBP2 CXCL14 CXCR4 DCTN2 DGCR6 DLL1 DLX5 EDNRB EOMES EZR FABP5 FABP7 FGF19 GATA5 GATA6 GBX2 GJA1 GSC HHEX HMGB2 HOXA7 HOXB8 HS6ST2 HSP90B1 HYOU1 ID1 IGFBP2 IMP4 KPNA2 KRAS KRT7 LBR LDHA LDHB LFNG LHX1 MED6 MEOX1 MIXL1 MRPL34 MRPL41 MSGN1 MSX1 MSX2 MYH10 PDGFA PMP22 PPIA PRTG PSMA1 RAC1 RAMP3 RDH10 RGS3 RNH1 SETD6 SFRP1 SGK1 SGPL1 SMCO4 SMS SOX17 SOX3 STK26 TCF12 TCF15 TFAP2A TMSB4X TNNT2 TSPAN18 TUT7 WNT5A ZEB2

Column: elife-90499-supp1.docx-2-Gene
Genes (24): AGRP APCDD1 ATP2B1 CDX4 CHRD EOMES FABP7 FGF19 FOXD3 HOXA4 HOXA5 HOXA6 HOXA7 HOXB8 ID1 LDHB LIN28A MSX1 MSX2 OAT PRTG TFDP2 WNT5A YBX1
